Gene lists read by software from the paper's tables and supplementary files (Rummagene). Names were converted to human gene symbols, whatever the organism studied; row order is not kept.

Genes (6): CCS CRYGC RHOJ TCOF1 TTL TTR
Column: 40662_2024_Article_407.nxml-Table_5-Sequence

Paper: PMC11446043
